Source: Rummagene, which extracts columns of genes from supplementary tables. Genes are given as human symbols even where the study used another organism, and not in the table's order.

Genes (17): ANXA2 CALML5 DNAJC9 DSC1 EIF2S1 FABP5 HNRNPA3 MRPL12 MYH9 MYL6 RPL12 SERBP1 SRSF4 SSB SUB1 TSLIG3B YWHAZ
Column: 41598_2024_Article_65221.nxml-Table_3-Gene

Paper: PMC11190245
